Gene lists read by software from the paper's tables and supplementary files (Rummagene). Names were converted to human gene symbols, whatever the organism studied; row order is not kept.

Genes (33): RPL10, RPL10A, RPL11, RPL12, RPL13A, RPL17, RPL23, RPL23A, RPL26, RPL27A, RPL3, RPL35, RPL4, RPL5, RPL7, RPL8, RPL9, RPLP0, RPS11, RPS13, RPS14, RPS15, RPS15A, RPS16, RPS18, RPS2, RPS20, RPS23, RPS29, RPS5, RPS9, RPSA, TF
Column: 41564_2022_1174_MOESM4_ESM.xlsx-Supp_Data_6-Unnamed_6
Caption: we next mapped Comchoano distributions. Phylogenetic placement of amplicons from a variety of marine environments**1**  This Excel spreadsheet contains 12 tabs that each contain a different Supplementary Data. The tabs are labelled Supplementary Data 1–12 and each tab has a legend at the top

Paper: PMC9418006
